Paper: PMC13553421
Gene lists read by software from the paper's tables and supplementary files (Rummagene). Names were converted to human gene symbols, whatever the organism studied; row order is not kept.

Column: v1.xml-Table_1-Name
Genes (7): TRIM25 DHX58 GAPDH OASL IFIH1 RIGI RSAD2
